Paper: PMC12847870
Source: Rummagene, which extracts columns of genes from supplementary tables. Genes are given as human symbols even where the study used another organism, and not in the table's order.

Column: 41419_2025_8402_MOESM4_ESM.xlsx-Supplemental_Table_2-Supplemental_Table_2_gene_signatures_of_clusters_identified_in_CITEseq_analysis
Genes (100): TIMP1, SLC43A2, CTSH, FGR, TNFAIP2, IDO1, SERPINB1, LGALS1, VIM, PTAFR, IL1B, ACSL1, ITGAX, C1QB, FCN1, WARS1, LYZ, CD68, KCTD12, NFKBIA, DMXL2, LYN, CEBPD, AIF1, CTSZ, NAMPT, FPR1, DSE, C1QA, LILRB1, IGSF6, HLA-DPA1, MPEG1, ADGRE2, NCF2, CPVL, S100A6, COXFA4L3, TYROBP, GSN, S100A10, CST3, TNFRSF1B, GRN, CCDC88A, FCER1G, SLC39A8, PSAP, EFHD2, CD14, FTL, HLA-DQA1, ANXA5, VCAN, MARCKS, SERPINB9, CD63, MAFB, IRAK3, CTSS, ALDH2, YBX3, HCK, TMEM176B, S100B, S100A8, SOD2, HLA-DRB1, FGL2, AHR, RASSF4, GSTP1, CYRIA, HLA-DPB1, TYMP, HLA-DRA, IER3, CYBB, SPI1, FTH1, SERPINA1, JAML, TNFAIP3, CTSB, LILRB2, PLEK, ANXA2, CD74, DUSP6, S100A11, LGALS2, LST1, ZEB2, MNDA, IFITM3, S100A9, CXCL10, SAT1, PPA1, G0S2

Column: 41419_2025_8402_MOESM4_ESM.xlsx-Supplemental_Table_2-Unnamed_1
Genes (99): CD36, MPEG1, PPP1R14B, CUX2, SUSD1, CSF2RB, GPR183, CTSC, ITM2C, TBC1D9, CLN8, DNASE1L3, ERN1, SOX4, CYBB, RRBP1, CD68, P2RX1, PACSIN1, IL3RA, C12orf75, SCT, MZB1, PTPRE, CD74, MCC, RUNX2, HLA-DRB1, BTG2, SCN9A, CTSZ, DERL3, TFEC, COBLL1, BCL11A, IRF8, APP, PLAC8, CLIC3, SLAMF7, CMKLR1, HLA-DPA1, PLEK, SPCS3, PTGDS, JCHAIN, ZEB2, HSP90B1, SMPD3, ZFAT, CCDC88A, SYK, CCL4, BCL7A, HERPUD1, CD4, FCHSD2, GAS6, DMXL2, MS4A6A, IRF7, IRF4, SERPINF1, SPIB, TCF4, NPC2, TSPAN13, TYROBP, SULF2, JAML, CTSB, FCER1G, HLA-DRA, SKAP2, GZMB, TGFBI, ARHGAP24, UBE2J1, DAB2, CST3, PSAP, CLEC4C, GRN, TXN, CCDC50, LYN, BLNK, TCL1A, LAMP5, RGS2, SELENOS, PTCRA, SEC61B, SAT1, HSPA5, LILRA4, CDH1, MAP1A, PLD4

Column: 41419_2025_8402_MOESM4_ESM.xlsx-Supplemental_Table_2-Unnamed_2
Genes (94): IL1R1, PLAC8, CRTAM, SLAMF7, GZMK, IFITM3, CD38, S100A10, ARHGAP26, EOMES, GNLY, GADD45B, SAMD3, NCAM1, DUSP2, NFKB1, ADGRE5, RNF125, KLRD1, PPP1R9A, CD226, AHNAK, TYROBP, GZMH, GFOD1, XCL2, IL2RB, CLIC3, FOS, GZMA, MAP3K8, IL12RB2, IER2, MYBL1, CD7, CCL3, CEBPD, MAN1A1, PPM1L, ZEB2, NCR1, LINGO2, CD160, ITGAX, KLRF1, TLE1, ID2, GSTP1, SH2D1B, CTSC, KLRC2, FGFBP2, CD63, ABCB1, KLRC1, CTBP2, ATP8B4, ANXA1, CCL4, PTPN12, PTGDR, BNC2, FCER1G, BHLHE40, IFNG, FGR, GZMB, FCGR3A, NKG7, HAVCR2, DOCK5, CTSW, C12orf75, LGALS1, XCL1, ZBTB16, JUN, PRF1, KLRB1, TNFRSF18, LYST, HOPX, LST1, EFHD2, CCL5, CST7, YES1, PLEK, MCTP2, RRBP1, IKZF2, FCRL3, NFKBIA, ADAMTS17

Column: 41419_2025_8402_MOESM4_ESM.xlsx-Supplemental_Table_2-Unnamed_3
Genes (97): GEN1, SHANK2, CCDC88A, IRAG2, GSTP1, KLHL6, GCNT2, TRIO, RAPGEF5, CD38, MYBL1, UBE2J1, BCL2A1, NEIL1, SWAP70, MCTP2, SERPINA9, SPIB, CCDC144A, HLA-DQB1, SEL1L3, DAAM1, MYO1E, SMIM14, HLA-DRB1, SYNE2, PIK3AP1, TCL1A, SNX8, CD79B, POU2AF1, CTSH, BCL11A, BIRC3, SYK, MICAL3, HLA-DPB1, HMCES, BIK, CUX1, POU2F2, HLA-DMA, BASP1, MS4A1, CD22, PLCG2, PAX5, SCIMP, CD74, RALGPS2, KCNN3, RASGRP3, PRDX1, CYBB, STAG3, HLA-DMB, FANCA, FGD6, SEMA4A, AFF2, BCL7A, ACY3, CD83, BCAR3, MARCKSL1, HLA-DPA1, LMO2, HLA-DRA, CD79A, HERPUD1, SPATS2, HOPX, RFTN1, PDGFD, VPREB3, GPR160, HLA-DRB5, EBF1, RGS13, LRRK1, EAF2, PRPSAP2, MEF2C, SEC14L1, ZNF608, CDK14, HLA-DQA1, IRF8, LHFPL2, LYN, LPP, OSBPL10, RAB11FIP1, PLEK, SKAP2, EML6, CIITA

Column: 41419_2025_8402_MOESM4_ESM.xlsx-Supplemental_Table_2-Unnamed_4
Genes (94): CTSS, FCRL1, CCR6, HBB, PLAC8, CCDC50, ID3, IRF8, USP6NL, CD79A, LY86, CR2, ARHGAP24, CTSZ, CD22, EBF1, HLA-DPB1, SSPN, HLA-DMA, TEX9, MS4A1, ATP2B1, CTSH, HLA-DQB1, DENND5B, ZEB2, STX7, FCRL2, BCL11A, SKAP2, PLEKHG1, CIITA, HLA-DRA, CD24, RASGRP3, CLECL1, OSBPL10, TBC1D9, MARCHF1, TCF4, KYNU, COL4A3, ADAM28, FCHSD2, TNFRSF13B, PLCG2, SMIM14, BLNK, BMP2K, PAX5, HLA-DMB, PIK3AP1, ZDHHC14, SWAP70, TTN, VPREB3, CD74, WDFY4, RUBCNL, CYBB, SYK, ENTPD1, RALGPS2, SCIMP, SETBP1, CD83, GRK3, HLA-DRB5, MARCKS, BASP1, HLA-DRB1, CD1C, BHLHE41, VIM, POU2AF1, HLA-DPA1, FCRL5, BANK1, HLA-DQA1, LRRK2, COBLL1, IRAG2, SPIB, LYN, MEF2C, BLK, SEL1L3, CD79B, CYRIA, POU2F2, PPP3CA, CR1, MICAL3, RAB31

Column: 41419_2025_8402_MOESM4_ESM.xlsx-Supplemental_Table_2-Unnamed_5
Genes (94): HLA-DQB1, SKAP2, IRAG2, LYN, CIITA, PPP3CA, CD69, IL4R, CCSER1, CD24, BCL11A, PLEKHG1, MARCHF1, NEIL1, PLAC8, HLA-DMB, TCL1A, HLA-DQA1, MTSS1, EAF2, BCL7A, SEL1L3, SETBP1, PCDH9, BIRC3, POU2F2, HLA-DRB5, STAP1, STAG3, CD79A, FCHSD2, BACH2, USP6NL, TTN, TSPAN13, TPD52, MICAL3, CR2, EBF1, LY86, CD83, LARGE1, BASP1, ZDHHC14, HLA-DRA, HLA-DPA1, SYK, RASGRP3, IFI44L, MEF2C, VPREB3, WDFY4, PIK3AP1, ARHGAP24, AFF3, HLA-DMA, RALGPS2, CYBB, MS4A1, FCRL2, ZEB2, FCRL5, CD74, CD22, MACROD2, FCRL1, FCRL3, CCR6, CTSZ, PAX5, ADAM28, PHACTR1, BANK1, BLK, HLA-DRB1, STX7, MARCKSL1, CR1, MOB3B, TCF4, COBLL1, GRK3, CD79B, CTSS, SWAP70, SPIB, COL19A1, FCER2, DENND5B, BLNK, SMIM14, RFTN1, HLA-DPB1, IRF8

Column: 41419_2025_8402_MOESM4_ESM.xlsx-Supplemental_Table_2-Unnamed_6
Genes (92): SEC14L1, H1-4, EAF2, HMGB1, DLGAP5, KPNA2, MYBL2, IRAG2, DERL3, BRCA1, RGS13, H2AZ1, ATAD5, CLSPN, RASSF6, UBE2S, H1-3, SWAP70, PKM, ZWINT, TK1, H1-5, XBP1, GAPDH, MZB1, TOP2A, TPX2, POU2AF1, CD79A, JPT1, HMGN2, H4C3, TYMS, UBE2C, KNL1, MARCKSL1, NCAPG, MCM7, BCL7A, PRDX1, MCM4, SMC4, CKS1B, SMC2, BRCA2, EZH2, KIF11, HSPD1, RRM2, ATAD2, DIAPH3, FANCI, CCDC88A, C12orf75, LPP, PDIA4, H1-2, SEL1L3, CDK1, ASPM, WDR76, UBE2J1, TUBA1B, CDCA7, NSD2, CENPF, SEC61B, HSP90B1, CENPM, CCNB1, MYBL1, HELLS, STMN1, SHCBP1, HMGB2, MKI67, RFTN1, PTTG1, JCHAIN, BASP1, GTSE1, NUSAP1, PCNA, PCLAF, HLA-DRB1, BIRC5, VPREB3, TUBB4B, SYNE2, DUT, TUBB, GSTP1

Column: 41419_2025_8402_MOESM4_ESM.xlsx-Supplemental_Table_2-Unnamed_7
Genes (70): SSR4, CCDC144A, SPATS2, CALR, HSPA5, CRELD2, SEC11C, FCRL5, P4HB, PDIA4, ITM2C, CD79A, DCC, SEC14L1, TXNDC11, SSR3, HERPUD1, PRDM1, PDIA6, SELENOS, GSTP1, ANKRD28, DERL3, RPN2, CREB3L2, MAN1A1, RRBP1, ELL2, RGS13, VPREB3, TNFRSF17, HM13, SEC24D, PRDX4, SDF2L1, LMAN1, SPCS2, HSP90B1, SEL1L3, MYDGF, SEC61B, MZB1, IRF4, CPEB4, FNDC3B, XBP1, TXNDC5, FKBP11, CD38, RGS1, SLC44A1, RASSF6, CCDC88A, MBNL2, KCNN3, EML6, ERLEC1, KDELR2, UBE2J1, SLAMF7, BTG2, TPD52, JCHAIN, MANF, ZBP1, PPIB, RABAC1, TP53INP1, SPCS3, POU2AF1

Column: 41419_2025_8402_MOESM4_ESM.xlsx-Supplemental_Table_2-Unnamed_8
Genes (34): CD8B, GBP1, NELL2, ABCB1, DOCK3, RNF130, PDE3B, SAMD3, VIM, CD7, SATB1, THEMIS, S100B, DLG2, ADAMTS6, CTSW, SDK1, PECAM1, ITGA6, KCNIP4, SLC16A10, BACH2, ID2, CD8A, PDK1, APBA2, YBX3, TTN, RPS4Y1, JAML, CRTAM, CAMK4, SNTB1, AIF1

Column: 41419_2025_8402_MOESM4_ESM.xlsx-Supplemental_Table_2-Unnamed_9
Genes (91): AGAP1, GZMA, PTGDR, FCRL3, MVB12B, TGFBR3, VIM, TRERF1, MYBL1, SNTB1, RNF213, KLRC2, SAMD3, FABP5, IL2RB, LYST, CCL5, ANXA1, ATXN1, SH2D1A, HIP1, XCL1, JAML, TNFAIP3, GZMB, LINGO2, CRTAM, C12orf75, S100A6, ATP1B3, DUSP2, TIGIT, ADGRE5, ZEB2, GBP5, EOMES, ANXA2, MCTP2, IL32, IL12RB2, PRF1, KIAA0825, CCL4, EPHA4, ITM2C, CD8A, SLC7A5, C1orf21, NKG7, XCL2, JUN, CTSC, CST7, OSBPL3, S100A10, DGKH, KLRD1, CCL4L2, HBB, THEMIS, PDE3B, ARHGAP26, METRNL, PLEK, SLAMF7, CCL3L1, AHNAK, TNFRSF9, A2M, HBA2, CBLB, GZMH, FGFBP2, GZMK, IFNG, KLRK1, STAT4, AOAH, ITGA1, MCOLN2, IKZF2, ID2, DTHD1, CXCR6, CD160, PECAM1, SYNE2, CTSW, GNLY, CD8B, HAVCR2

Column: 41419_2025_8402_MOESM4_ESM.xlsx-Supplemental_Table_2-Unnamed_10
Genes (33): JUN, SDK1, ITGA6, HBA2, ABTB3, CD7, CAMK4, EDA, ABCA1, CMTM8, ANK3, JUNB, AK5, PLCL1, SNTB1, PRKN, UBASH3B, SLC16A10, IER2, IGF1R, NELL2, PLAC8, HBA1, FHIT, SATB1, PDK1, IL7R, PDE3B, TSHZ2, HBB, FOS, APBA2, ATP10A

Column: 41419_2025_8402_MOESM4_ESM.xlsx-Supplemental_Table_2-Unnamed_11
Genes (93): TIMP1, HNRNPLL, DUSP6, FABP5, MAN1A1, THADA, BCAT1, CXCL13, LPP, RNF19A, PASK, SRGN, PTPRM, SCGB3A1, SRGAP3, MAF, PTMS, CD3D, MAPK10, TSHZ2, IL21, DDIT4, SYNE2, PHACTR2, BATF, CD226, SH2D1A, DTHD1, CCND2, GAPDH, CALR, H2AZ1, PGM2L1, TNFRSF18, SGPP2, PDE7B, S100A4, COL6A3, GDF7, NCALD, NTRK3, TBC1D4, GPRIN3, CD7, TOX, FRMD4B, TP53INP1, ICOS, GRAMD1B, TIAM1, NAB1, PKM, TIGIT, GLCCI1, KSR2, POU3F1, AHR, TRPS1, CD200, FKBP5, TSPAN5, ST8SIA1, CPM, HSPD1, SLC9A9, GFOD1, CTSB, AHI1, SMCO4, CD40LG, MCTP1, CTLA4, DLGAP1, KCNIP4, GNG4, CD4, MYO6, GK, GBP2, TOX2, TPI1, NFIA, ZNRF1, TNFRSF4, RAB11FIP1, ELAPOR1, PTPN13, NCOR2, ITM2A, INPP4B, PVALB, ICA1, CHSY3

Column: 41419_2025_8402_MOESM4_ESM.xlsx-Supplemental_Table_2-Unnamed_12
Genes (33): CAMK4, JUN, CDC14A, IER2, GPR183, SNED1, IL7R, ERN1, KLRB1, CD226, DSTN, SYNE2, EPHA4, S100A11, ANK3, RORA, AHNAK, SLCO3A1, FOS, S100A4, RNF125, JUNB, VIM, CD40LG, S100A10, S100A6, ANXA1, FMN1, ST8SIA1, RPS4Y1, ACVR2A, CMTM8, TGFBR3

Column: 41419_2025_8402_MOESM4_ESM.xlsx-Supplemental_Table_2-Unnamed_13
Genes (91): CD3D, CTLA4, NAB1, TNFRSF1B, CXCR6, TNFRSF18, ZNRF1, BATF, PHACTR2, ICOS, RTKN2, GADD45A, CEP128, CD7, GBP2, CSF1, RBPJ, GAPDH, CADM1, PTMS, MAF, IKZF2, TSHR, RNF19A, NETO2, CDK6, PRDM1, CTSC, FAM184A, KLRB1, IL10, IL21, FOXB1, LGMN, CEBPA, SPATS2L, NCOR2, GPRIN3, TNIP3, RORA, PTPRJ, SRGN, RAB11FIP1, SMCO4, SAT1, CDKL2, ADTRP, ITM2A, HNRNPLL, FOXP3, TNFRSF4, S100A4, SNX9, F5, BCL2, TOX2, LAG3, IL2RA, SYNE2, PKHD1, GBP5, TIGIT, CD4, NAMPT, TSPAN5, COL5A3, ARHGAP10, RGS1, DDIT4, LGALS3, PTPN13, GADD45G, ZDBF2, PLCL1, RUNX2, BCL2L11, ADAM12, SH2D1A, TRPS1, MAST4, GLCCI1, CCND2, DLGAP1, PKM, IL32, XBP1, TBC1D4, ICA1, SH3TC1, IL2RB, RNF213

Column: 41419_2025_8402_MOESM4_ESM.xlsx-Supplemental_Table_2-Unnamed_14
Genes (99): STMN1, PTTG1, SGO2, CENPF, MKI67, CDK1, CENPE, CENPU, CKS2, PKM, HMGB2, NSD2, KIFC1, GTSE1, ZWINT, IL12RB2, PCLAF, RRM2, SYNE2, FABP5, BRCA1, H1-2, ATAD5, H4C3, KIF14, ARL6IP1, H2AZ1, H1-4, MCM7, H1-5, CENPM, TSHZ2, BUB1, NUSAP1, JPT1, FAM111B, TUBB4B, H1-3, HSP90AA1, CDCA8, KNL1, SMC4, KIF11, TK1, CEP128, FKBP5, KIF4A, BRIP1, PLK1, SLC9A9, TPI1, UBE2C, HMGN2, NCAPG, TOP2A, ANXA5, EZH2, ACTB, GAPDH, CEP55, DLGAP5, BRCA2, KIF15, NUF2, TPX2, CCNA2, DUT, HMGB1, NDC80, BIRC5, MYBL2, KPNA2, H2AX, CDKN3, FANCI, UBE2S, CLSPN, PRR11, ASPM, PCNA, FEN1, TYMS, MAD2L1, CCNB2, HELLS, HMMR, KIF23, TUBA1B, ENO1, CKS1B, SMC2, ATAD2, DIAPH3, CCNB1, TUBB, ESCO2, CDCA7, APOLD1, ASF1B

Column: 41419_2025_8402_MOESM5_ESM.xlsx-Supplemental_Table_3-Supplemental_Table_3_Top_250_genes_upregulated_in_L1236_or_L428-_conditioned_THP1-_or_monocyte-derived_macrophages
Genes (207): FCER1A, EPOP, CCL18, PYROXD2, FAM20A, TMEM200A, TUBB4A, BEAN1, INHBE, ADGRE3, CCL13, COL6A2, UMODL1, MMP19, RAB38, CFH, WNT5B, FLT1, AKR1C1, PIK3R6, FGF13, AOC1, IL33, MYO1B, FCRLA, AMBN, PDE2A, HLA-DRA, MMP12, GLI3, SULF2, FA2H, RNASE6, RAB20, ROR2, FST, DDO, CHI3L2, B3GNT6, RNASE1, ADAMTS14, CISH, SYT4, OSMR, ANPEP, TTC9, CD274, COL5A3, HLA-DOA, ALOX15B, ADHFE1, TGM3, SERPINB4, SLAMF1, PDCD1LG2, GJB2, ADAMTS12, NRG1, CST7, HLA-DMB, CCL17, HLA-DQA1, CD1C, EGR2, GUCY2D, CR1, GLI1, FGL2, GALNT18, CCL2, FHAD1, FOXQ1, MMP13, COL6A1, PTAFR, GGT5, SPINT2, C3orf18, EHF, ENPP5, SUCNR1, CALD1, QRFPR, AK8, HGD, DNAH3, CKB, HLA-DPA1, CA5A, OTOF, EGLN3, CCL7, KCNA2, ADAMTSL4, SERPINA1, APOL4, TRIM67, GPR146, PRL, TMCC2, TGFA, HRH1, IL17RB, SPSB1, ARRDC4, FN1, CD1B, FCGR2A, IL2RG, FCER2, CRABP2, SLC25A48, S100B, PSTPIP2, INSM1, HSPA6, XPNPEP2, ENPP2, IL1R2, ST8SIA6, CASQ2, KRT16, TMEM176A, CLEC4G, DCUN1D3, IFI27, SH3PXD2B, SIGLEC8, SERPING1, CCDC80, PDGFB, TOGARAM2, PLAU, CCL8, RASAL1, SLC26A11, SLC38A4, IGFBP5, CLEC1A, MMP8, ALOX15, CHDH, PHLDB2, UBE2QL1, IL4I1, CD200R1, CTTNBP2, CLEC4A, PDE9A, PARM1, SLC12A8, NR1H3, ZFYVE28, ICAM1, THBS1, VCAM1, FAM171A1, PCSK5, TGM2, PTGIR, CCDC85A, TREML4, TSPAN7, SHB, SMTNL2, CCL26, TMEM176B, ST8SIA1, LILRB3, BPI, HLA-DQB1, SLC28A3, SOCS1, FCGR2C, HLA-DPB1, TNFRSF9, MGAT3, CNTNAP1, CCL5, KIAA1755, CTSC, LOX, FCGR2B, CD209, JAML, SAMD3, MMP7, RSPO3, CRH, MMP1, KIF25, FABP6, LOXL4, PLA2G5, AQP9, IRF4, FCRLB, IL1R1, ALDOC, CD86, TMPRSS13, CCL24, GPR35, AKAP5, RHBDL3, SPARCL1, PPFIBP2

Column: 41419_2025_8402_MOESM5_ESM.xlsx-Supplemental_Table_3-Unnamed_1
Genes (206): CCL17, PTAFR, GPR146, ADAMTSL4, TMCC2, SOCS1, LOX, SLAMF1, SHB, PSD, ZFYVE28, FCRLB, CD274, INSM1, TUBB4A, TGM3, IL1R1, FCRLA, CALD1, INHBE, FCER1A, THBS1, FCGR2C, ANGPTL6, FLT1, TPRG1, RAB38, ADAMTS14, MMP13, COL6A1, TGM2, KIAA1755, CST7, CA5A, DDO, ICAM1, AK8, CFH, GUCY2D, SUCNR1, APOL4, FAM171A1, BEAN1, HLA-DRA, CNTNAP1, FOXQ1, FHAD1, AKAP5, MMP7, PDGFB, NRG1, CCL7, VANGL2, CD86, CCL26, JAML, MMP12, ARRDC4, FA2H, CCDC85A, TREML4, ENPP2, ALOX15, MGAT3, ST8SIA1, KRT16, LOXL4, PLAU, AKR1C1, CLEC4A, CRH, SERPINA1, MMP1, KIF25, RAB20, CTSC, TMEM176B, CLEC1A, HLA-DQA1, ANPEP, COL6A2, GPR35, C1S, CRABP2, TSPAN7, MYO1B, XPNPEP2, GLI1, GJB2, KCNA2, SLC12A8, AOC1, GGT5, CCL8, ADHFE1, PRL, ADAMTS12, TRIM67, RHBDL3, ST8SIA6, CLEC4G, EGLN3, SIGLEC10, UBE2QL1, VCAM1, RSPO3, PHLDB2, IL33, FCGR2B, SYT4, ALDOC, SERPING1, RNASE1, RASAL1, IFI27, TMEM176A, ADGRE3, CASQ2, FCER2, AQP9, WNT5B, HGD, OSMR, BCL3, CHDH, PTGIR, OTOF, SLC38A4, CCL24, PARM1, SLC25A48, CD1B, TMEM200A, GLI3, CHI3L2, ROR2, TNFRSF9, SAMD3, TOGARAM2, COL5A3, ALOX15B, TTC9, DCUN1D3, CD74, UMODL1, CCL18, CD200R1, FN1, CKB, MMP19, IL1R2, SERPINB4, IL4I1, IL2RG, PDE9A, CCL5, SAMD14, EHF, CD1C, HLA-DPA1, SLC28A3, SPARCL1, CISH, FGL2, TMPRSS13, HLA-DPB1, HRH1, FGF13, PYROXD2, PIK3R6, IRF4, IGFBP5, AMBN, SPINT2, PDE2A, FAM20A, SH3PXD2B, GALNT18, CCDC80, S100B, BPI, TGFA, CR1, EGR2, HLA-DMB, PDCD1LG2, FABP6, HLA-DOA, HLA-DQB1, PCSK5, FST, SULF2, SMTNL2, B3GNT6, IL17RB, C3orf18, CCL2, CCL13, PLA2G5, SPSB1, HSPA6, SIGLEC8, MMP8, QRFPR, DNAH3, CD209

Column: 41419_2025_8402_MOESM5_ESM.xlsx-Supplemental_Table_3-Unnamed_2
Genes (219): CCL13, CTF1, GPT, CH25H, ESPNL, CISH, GUCA1A, ADGRA2, CLMB, SLC15A5, SIGLEC10, ODAD3, SIGLEC12, SOCS1, ADM2, CLEC10A, ROBO4, RAMP1, CD101, PLCB1, PPP1R14A, CHDH, ASGR2, CD38, CHAC1, SEMA3G, WSCD2, NRSN2, EPOP, GFRA2, ZDHHC19, PYROXD2, DDIT4, NPR1, RAP1GAP, VTN, KLF2, LAD1, SMOX, CDC42EP5, MYORG, ADAMTSL4, WNT1, SOCS2, IGFBP2, GAS6, WNT5A, AJM1, KSR1, NSUN7, TMEM176B, CX3CL1, LPO, TLCD2, PSD2, SLC6A9, COL27A1, F13A1, ABCG1, SLFN12L, IL7R, RHO, STAC, ADAMTS14, GASK1A, AHRR, TMEM88, CCL24, TSPAN7, LRRC32, TACSTD2, GLI1, LAMP3, MCEMP1, NXPH4, SLC9A5, APOL4, ATP1B2, PLEKHN1, SLC25A48, MMP25, CHRNE, TMEM130, TBX6, DACT1, CR2, CFP, CST7, LRRC56, CCL17, FCER2, FOXD4, HHLA2, MRC1, SPRED3, CD3E, INHBE, TRIB3, IDO1, CLEC1A, SCARF1, CD248, DUOX1, FZD2, THBS4, IL17C, HOMER2, WNT5B, HOPX, KLHDC7B, JCHAIN, IL6, SLAMF1, CRB2, EPHB3, ADGRG2, BCL2L11, GGT5, IL2RA, HIC1, PSAT1, JAK3, PLEKHG5, ASPHD2, TVP23A, ANKRD55, UNC13A, ISL2, CYP27B1, MGAT3, AKAP5, TMEM8B, LMTK3, ALOX5AP, CD226, SYN1, CCL18, ENHO, CACNA2D2, KLF4, GPR35, CD200R1, HCAR2, ALOX15, CD1E, FAM110B, CLEC4G, SPINT2, AQP3, HSH2D, MCAM, ADAM19, SLC1A2, BSPRY, IRF4, SOCS3, TRABD2A, CR1, ST6GALNAC3, TCF7L1, DLX4, TGFA, VSTM1, TEAD2, ATP1A2, NDP, NME8, SCNN1A, RASAL1, PARM1, EXTL1, SMIM1, NFE2, BATF3, CD1B, COL26A1, SCIMP, NCCRP1, ULBP1, CD209, IL3RA, P2RY12, CLEC12B, GLIS2, CA12, C1QTNF4, G0S2, TMEM236, CIITA, HSD11B1, CD1C, CCL22, TMEM74B, TMEM176A, SRPX, HCAR3, LYPD3, SCARF2, SOX8, S1PR3, SNAI3, EGLN3, ADGRB2, CCL23, INHBA, CFAP251, OLFM2, HSPG2, CHST3, FLRT1, EFNA1, TSPAN2, FCGR2B, CAMSAP3, AKAP12, GALNT18, ASNS, ENPP2, EHF

Column: 41419_2025_8402_MOESM5_ESM.xlsx-Supplemental_Table_3-Unnamed_3
Genes (227): P2RY13, CMPK2, RSAD2, CISH, HSD11B1, SCARF1, FCER2, PDE4B, KSR1, TNIP3, SLC1A2, IFIT3, ALOX5AP, HLA-DOA, KLHDC7B, IFI44L, TNFSF10, HERC5, TRABD2A, TGFA, MEFV, IRF4, ADAMTSL4, HBEGF, ADAMTS14, IFITM3, IFIT2, SLAMF1, CD38, OASL, MMP25, CCL2, IFI27, SOCS1, MX1, PLEKHN1, CCL13, HESX1, IFIT5, IFIT1, OLFM2, KLF2, XAF1, SIGLEC10, CD80, SERPINA1, G0S2, GHRL, TMEM236, EPSTI1, GCH1, EBI3, VSTM1, SOCS3, IFI6, SLC2A6, IL17C, NDP, BIRC3, CD101, AR, ADAM19, PANX2, IRF7, COL26A1, MBOAT2, CCL8, P2RY6, LRRC32, JAK3, LGALS3BP, ISG15, CCL1, LHX2, IL6, PDLIM1, MCOLN2, CFP, S100A8, CIITA, CLEC7A, CA12, HLA-DQB2, HIP1, GGT5, CYP27B1, AQP3, EHF, USP18, NDRG2, OAS3, CRIM1, MT1H, F13A1, CSF2RB, CCL23, CCL18, CLEC10A, INHBA, GLIS2, BATF2, CCL4, UNC13A, FCRL6, S100B, FPR2, GBP5, ALOX5, NRSN2, GBP4, PTGER2, TMEM176A, PMP22, ABCA6, CD226, TYMP, EPOP, STAC, NEURL3, CXCL10, IL1B, CST7, TNFRSF4, CARMIL3, HELZ2, CBX6, IL3RA, FKBP5, TMEM176B, ICAM1, CCL3, PRKAR2B, IFI44, TNF, TPBGL, CLEC1A, C1QA, CD200R1, BCL3, CES1, CLEC4D, GFRA2, SCIMP, SEMA4D, LY6E, SH3PXD2B, HS3ST3B1, CCL17, SMOX, ABCG1, ZG16B, GPR35, APOL3, APOBEC3A, IL32, HSH2D, CMKLR1, LAMP3, DDX60, CDH5, PLEKHA7, CCL24, PNPLA1, HLA-DQB1, MT1M, CCL5, NCF1, OAS2, MB21D2, COLEC12, MT1G, CD1B, C1QC, VASN, GPR141, VCAN, ADGRG2, RIGI, ENPP2, GPR82, MMP7, TIFAB, PLSCR1, STEAP4, IL7R, IL2RA, JCHAIN, TRIB3, CLEC5A, SIGLEC1, CCL7, TCF7L1, CH25H, SLC7A11, CXCL8, HLA-DRB5, GAS6, IL4I1, PLEKHG3, MRC1, DAPK2, MCEMP1, CD248, ASPHD2, PARM1, C1S, OCSTAMP, CXCL1, IFI35, TFAP2C, CD40, CLEC6A, HLA-DQA2, C1QB, FPR1, CXCL5, CD209, CCL15, LILRB5, C1RL, C17orf107, IL15RA, HLA-DQA1, FCGR2B, MX2, CCL4L1, GPBAR1
